Paper: PMC10721666
Gene lists read by software from the paper's tables and supplementary files (Rummagene). Names were converted to human gene symbols, whatever the organism studied; row order is not kept.

Column: 12265_2023_10403_MOESM6_ESM.xlsx-Multiple_mutations-Unnamed_2; 12265_2023_10403_MOESM6_ESM.xlsx-Multiple_mutations-Unnamed_11
Caption: Naxos founder variant, 12 were homozygous carriers of the Hutterite variant, and the other **5**  (XLSX 64 kb)
Genes (5): DSC2, DSG2, DSP, JUP, PKP2
